Paper: PMC1839099 (part 1 of 2)
Gene lists read by software from the paper's tables and supplementary files (Rummagene). Names were converted to human gene symbols, whatever the organism studied; row order is not kept.

Column: 1471-2164-8-73-S14.xls-Additional_file_14-Unnamed_5
Caption: identified upregulation of carbohydrate metabolism and energy pathway genes [see Additional files 13 and **14**]  Additional file 14Top 500 genes discriminating the leiomyosarcomas from the remaining STS subtypes. The leiomyosarcoma discriminators  Click here for file
Genes (413): ABL1 ABLIM1 ABRAXAS2 ACOT9 ACSL3 ACSS1 ACTA2 ACTG2 ACTN1 ACTN3 ACVR1B ADAM19 ADAMTS5 ADD2 ADD3 ADGRB2 ADHFE1 ADPGK AHNAK AHSA1 AKAP1 AKAP6 AKIRIN2 AKR1B1 AKR1C1 ALCAM ALDH1A2 ALDH1B1 ALDH6A1 ALDOA ALPK3 ANKRD16 ANP32E ANXA13 AOC3 AOPEP AP2A2 APBB1 ARHGAP4 ARL5B ARPP19 ATAD2 ATP1B3 ATP5PF ATP5PO ATXN10 B4GALT3 BARD1 BATF BCHE BCL2L2 BID BMP2 BMP7 BRPF1 BSCL2 BTG3 CALD1 CAMK2G CAND2 CAP1 CAP2 CARHSP1 CASP10 CBX7 CCDC6 CCL5 CCNG2 CD69 CD70 CD81 CDC42EP3 CDK2 CEACAM1 CFL2 CHAF1B CHN1 CHST2 CIAPIN1 CKB CLCN3 CLDN4 CLEC2B CLIC4 CMTM7 CNN3 COL21A1 COL4A2 COL4A6 COL8A1 CORO1C CORO2B COX17 COX20 COX5A CRELD1 CRYL1 CSRP1 CSRP2 CST7 CTPS1 CTSC CTSH CXCL1 CYB561 CYFIP2 DAAM1 DAB2 DAG1 DCDC2 DDAH1 DDX47 DENND2B DHODH DHRS3 DICER1 DIO2 DLC1 DNAJB5 DTNA DUSP2 DUSP6 EBI3 EDIL3 EFNB1 EGR1 EIF3G EIF4E2 EMB EMILIN2 ENDOG ENO2 ENPP2 ENTPD6 EPHB3 ERGIC3 ERH ESM1 ETS2 EYA2 F2R FABP5 FAN1 FBXL14 FBXO32 FCGRT FHL1 FHL2 FHOD3 FKBP9 FLNC FOLR3 FOXN3 FRG1 FYN FZD6 GALC GALE GBE1 GNG12 GOLM1 GPER1 GPR161 H2AZ1 HADH HEY2 HIF1A HIGD1A HIRIP3 HMGA2 HMGCR HOOK2 HSPB8 ICAM1 IDH1 IDH2 IDO1 IER2 IFNGR2 IGFBP3 IGFBP6 IGFBPL1 IL12A ILK IMMP2L ITM2A KANK1 KCNH2 KCNMA1 KDM2B KHK KIAA0753 KIF5B KLF4 KLHL13 KPNA1 KTN1 L3MBTL1 LBH LCK LCP2 LDOC1 LIFR LIG3 LIPA LPAR6 LSM11 LYNX1 LYPLA2 MACF1 MANBAL MAOB MAP1B MAP2K5 MAP3K1 MAP4 MARCHF6 MBNL1 MCAM MMP2 MOB3A MOBP MORF4L2 MPDU1 MPP7 MPRIP MRC2 MRPL48 MTHFD1 MTHFD2 MUC15 MXI1 MYH11 MYL4 MYL6B MYL9 MYLK MYO1B MYO1C NAV3 NCF4 NCKIPSD NCOA4 NDE1 NDST2 NDUFA12 NEK9 NFKBIE NIBAN1 NINJ1 NNT NPAS2 NRBF2 NT5C3A NTN4 NUDT5 OAS1 OSBPL3 OXCT1 PAFAH1B2 PARP4 PCCB PCP4 PDCD4 PDE3A PDGFB PDK3 PDLIM3 PDLIM5 PDLIM7 PDZRN3 PELO PFKP PGD PLD2 PLEKHG1 PLP2 PLPP3 PLSCR1 PLXNB1 POLR1C POLR2F POLR2L PPARG PPM1H PPP1CB PPP1R12A PPP1R13L PRKAR1A PRKAR2A PRKCB PRSS2 PRTFDC1 PRXL2A PSAT1 PSMB9 PTGES PTPN13 PTPRH PVR RAB27A RAB2B RAD51D RAMP1 RAP1A RARG RARS1 RASL12 RBCK1 RBM38 RBPMS RDH10 REEP2 RFC4 RGL1 RGPD8 RIOX1 RNASEH1 RNASET2 RNF44 RPA2 RPL41 RPS9 RTKN S100A4 SCARB1 SEC23A SELENOW SEMA4A SEMA4B SERPINE2 SF3A3 SH2D1A SH3BGRL3 SH3BP4 SIRT7 SLAIN2 SLC15A1 SLC22A23 SLC25A17 SLC25A40 SLC26A2 SLC35B2 SLC35B4 SLC35D1 SLC38A1 SLMAP SMAD6 SMPD2 SMTN SMURF2 SMYD2 SNTA1 SNU13 SPATA13 SPINK5 SPOP SPRY2 SPTSSA SRCAP SSR2 SSU72 ST3GAL5 STAMBPL1 STBD1 SYTL2 TACC1 TAGLN3 TAL1 TARBP1 TCEA3 TCEAL1 TCEAL4 TEAD3 TES TFF3 TIAL1 TK2 TLN1 TMC4 TMEM47 TMOD1 TMSB10 TPD52L1 TPM1 TPM2 TRDMT1 TRIM45 TRIOBP TSPAN14 TTLL5 TUBB1 TUBG1 TXN2 UBQLN1 UBXN8 UQCRC1 UTP11 VAMP1 VAMP7 VARS2 VCL VKORC1L1 VPS29 VPS45 WDR1 WWC2 XCL1 XK ZBTB25 ZCCHC3 ZDHHC9 ZNF655

Column: 1471-2164-8-73-S18.xls-Additional_file_18-Unnamed_5
Caption: as ACAA2, ARSA, DHRS3, PDE3A, and PPARA, were upregulated [see Additional files 17 and **18**]  Additional file 18Top 150 genes discriminating the dedifferentiated/pleomorphic liposarcomas from the remaining STS subtypes. The dedifferentiated/pleomorphic liposarcoma discriminators  Click here for file
Genes (117): ACAA2 ADGRA2 ADGRE2 ALDH1A2 ANLN ARHGAP15 ARHGEF25 ARSA ASIC1 AURKB B4GALNT1 BBS7 BCL7B C1QB C1R CASP9 CCL15 CD302 CD34 CDK4 CENPE CHRNA4 CLEC10A COPS5 CPM CPNE6 CST1 CST3 CTSS CXCL8 DHRS3 DPF3 DRAP1 DYRK3 EMILIN2 ENO1 ENO2 FBL FBXO32 FEZ2 FOXO1 GMFG HEY2 HS3ST3B1 HS3ST4 HTRA3 IFI27 IFRD1 IGFBP5 IL10RA IL12A IL22RA1 IPO5 IQSEC1 ITSN1 JAK3 KIAA0753 KIAA1671 KIT MAD2L2 MAP3K1 MARCHF9 MDM2 MTHFD1 MVK NDUFS8 NEDD9 NFKBIB NUP107 NYNRIN ODC1 PCDHGC3 PDE3A PLEKHO2 PPARA PPIC PPL PPP3R1 PRAME PRTFDC1 PURB RAB11A RAMP3 RBBP8 REEP2 RHCE RIF1 RNASE1 RPN2 SAXO6 SELL SKAP1 SLC16A3 SLC18B1 SLC35E3 SLC39A4 SLC5A10 SLC7A8 SLIT3 SNTB1 SSH2 SYNPO TAL1 TBC1D5 TEAD4 TMEFF1 TRIM22 TRIP13 TSFM TYROBP VSNL1 XK XRCC1 YEATS4 ZEB2 ZNF511 ZPR1

Column: 1471-2164-8-73-S16.xls-Additional_file_16-Unnamed_5
Caption: response, cell motility, proliferation, cell-cycle control, and intracellular signaling [see Additional files 15 and **16**]  Additional file 16Top 500 genes discriminating the MFH/UPS from the remaining STS subtypes. The MFH/UPS discriminators  Click here for file
Genes (404): ABI3BP ABRAXAS2 ACSL3 ACTN1 ACTN3 ACTR3 ADGRB2 ADHFE1 AGA AHNAK AHSP AKAP1 AKR1A1 AKR1C1 ALDH1B1 ALDH6A1 ALDH7A1 ALPK3 ANGPTL2 ANKRD37 ANXA1 ANXA13 ANXA4 ANXA5 AP2S1 APEX1 ARHGEF25 ARL4A ARL4C ARPC5L ASGR1 ASS1 ATOSB ATP5PO ATP9A B4GALNT1 BBS1 BCHE BDH1 BPGM BRIX1 BRPF1 BUB1 C2 CALHM2 CAMK1 CASP6 CCDC34 CCL13 CCND2 CCR1 CD302 CD44 CD70 CDC42EP3 CDCA2 CDH1 CDIP1 CDK6 CEBPB CEP68 CFB CHD9 CHRNA4 CIB1 CIT CKB CLCN3 CLDN4 CLEC2B CLIC1 CLIC2 CLIP1 CNN1 COG5 COG8 COL4A5 COMMD6 CRELD1 CRLF1 CSRP1 CTBS CTNNAL1 CTSA CTSB CTSC CTSH CTSL CX3CL1 CXCL1 CXCL8 CYB561 CYFIP2 CYP4V2 DAAM1 DAB2 DCLK1 DHODH DHX30 DIO2 DNAJC8 DNM1 DNM2 DNMT3A DNMT3B DPH1 DRAP1 DUSP5 DYNC2I2 DYRK3 EBNA1BP2 ECH1 ECM1 EDNRA EGLN3 EIF2S2 EIF4A2 EIF4B ELF4 EMID1 EMP3 ENTPD6 EPCAM EPHB6 EPM2AIP1 ESM1 EVL FAM241B FAM50A FAN1 FAP FCGR2B FGFR3 FHIT FLOT2 FOLR3 FRG1 FYN GABBR1 GDAP1 GNG4 GPNMB GPR161 GSDME GSTA4 GSTO1 GUK1 GYG2 H3-3A HADH HADHA HDGF HEXB HLA-DOA HMG20A HMOX1 HNMT HNRNPA0 HNRNPH3 HSD3B7 HYCC1 ICAM1 IDH2 IFI16 IFI30 IGFBPL1 IL11RA IL17RD ING4 IRAK1 ITM2C ITSN1 KCNH2 KCTD15 KDM5B KIAA1958 KIF4A KLF4 KLF6 KLHL13 KPNA2 KYNU LBR LDHB LDOC1 LETMD1 LGALS1 LGALS3 LGMN LHFPL2 LIG3 MAD1L1 MAD2L2 MAFB MAFK MAGI1 MANBAL MAOB MAP2K5 MAP3K6 MARCHF9 MDM2 MEIS1 MEIS2 MIMS1 MME MMP1 MMP2 MRPL45 MRPS30 MS4A4A MSI2 MTA3 MYH11 MYL9 MYLK NBEA NCKIPSD NDC80 NDE1 NDUFA12 NEK9 NEU1 NFKBIE NME4 NMI NNMT NOAZFP NOP16 NOTCH1 NPC1 NRBF2 NT5C3A NTN4 NUDT1 NYNRIN OSBPL3 P4HA2 PABPN1 PANX1 PARD6G PARP12 PAXBP1 PBK PCCA PCCB PCP4 PDE1A PDZD11 PEA15 PHF2 PIGS PLAUR PLEKHA5 PLTP PLXNB1 PMP22 PNISR POLR2J2 PPP1R13B PRKD3 PSG4 PSMA5 PSMD9 PTGFR PTH1R PTPRF PTPRH PTTG1 PUM2 PXN RAB2B RAB5IF RABEPK RAC1 RACGAP1 RALA RAMP3 RAP2B RASL11B RASL12 RBBP5 RBM23 RBM25 RBM26 RBM4 RBPMS REEP2 RER1 RHCG RHOC RIN1 RIOX1 RNF38 ROCK2 RPF2 RPL15 RPS15A RRN3 RTF1 RUNX2 RUVBL2 S100A11 S100A13 S100A4 SBNO2 SCG2 SDCBP SDHB SERTAD1 SFRP1 SFXN3 SGK1 SGO2 SH3BGRL3 SH3BP4 SH3GLB1 SH3PXD2A SH3PXD2B SIRPA SIRT7 SKA3 SLC10A2 SLC10A3 SLC25A6 SLC35F6 SLC3A2 SLC43A3 SLMAP SMARCD3 SMG7 SMO SNX12 SNX14 SOAT1 SOCS3 SON SPOP SQSTM1 SRM SSU72 ST7 ST8SIA3 STON2 SULT1C2 TAF15 TAGLN2 TAGLN3 TAL1 TARS1 TBC1D5 TCEAL4 TEAD3 TERF1 THBS4 TIA1 TIAL1 TICAM2 TLE2 TLL2 TLNRD1 TM7SF2 TMEM9 TMOD3 TMSB10 TMSB4X TNFRSF11A TNFSF4 TOMM70 TOR1B TPD52L1 TPM2 TPP1 TPST2 TPX2 TRAPPC12 TRDMT1 TRDN TRIM45 TRIP13 TUBA1A UAP1 UBE2J2 UNK UPP1 VAMP1 VAMP2 VANGL2 VARS2 VAT1 VCL VEGFC VKORC1L1 VPS45 WBP1 WFDC2 WIPI1 XK XPC YKT6 ZNF142 ZNF415 ZNF587 ZNF839

Column: 1471-2164-8-73-S12.xls-Additional_file_12-Unnamed_5
Caption: and several ribosomal protein genes were also highly expressed [see Additional files 11 and **12**]  Additional file 12Top 500 genes discriminating the MPNST from the remaining STS subtypes. The MPNST discriminators  Click here for file
Genes (385): AAAS ABCA5 ACADM ACHE ACP1 ACTA2 ACTR3 AGA AGPAT2 AHCYL1 AKR1C2 AKR1C3 ALDH1A2 ALDH8A1 ANGPTL2 ANKRD16 ANXA4 APRT ARFGEF2 ARHGAP21 ARL4C ARL6IP5 ATG10 ATP1B3 ATP5F1D ATP5MC2 ATP6V0B AZIN1 BMP7 BNIP2 BTF3 C19orf25 C2CD5 CA12 CAMK2D CAMP CAP1 CAV1 CAV2 CBX1 CCDC8 CCN5 CCND2 CD58 CD81 CD99 CDC42EP4 CDH15 CDIP1 CDK14 CEACAM1 CEMIP2 CEP104 CETN1 CGB7 CHST2 CISD1 CLIC2 CLIC4 CMPK1 COA4 COG8 COIL COMMD8 COMP CORO1C CORO2A COX7B CPSF4 CRCP CRLF1 CSNK2A2 CSRP3 CTSF CTSL CYCS DCPH1 DGAT1 DHRS4 DHX38 DNAJB5 DNAJC15 DNAJC4 DNAJC8 DST DUSP2 DUSP6 EBI3 EEF1D EEF2 EGLN3 EIF3E EIF3H EIF4A2 ELN ENO3 ENPP1 EPHB6 ERAP1 ERBB2 ERGIC3 ETS2 ETV4 FABP3 FAF1 FAM241B FAM8A1 FANCC FASTK FAU FBL FBXO44 FDXR FGF7 FLOT1 FN1 FOXP1 FSCN2 GBE1 GGT1 GLIPR1 GLIS3 GLYR1 GMNN GNA13 GNAI3 GNG12 GOLGA4 GOLPH3 GPNMB GPSM2 GSTP1 GTF2F1 HBB HDHD5 HEBP1 HIF1A HMG20A HMOX1 HNMT HNRNPA1 HNRNPA2B1 HSP90AB1 HSPA8 HYCC1 IDS IFT22 IMPA2 ING4 IQGAP1 ITGAV ITM2A ITM2C IVD JAM3 KAT6A KCNQ2 KCNS1 KDM5B KIT KLF6 KLHL5 LDB1 LDHA LETMD1 LIMS1 LITAF LNPEP LRRFIP1 LYRM4 MACF1 MAGI1 MAGOH MAP3K12 MAP3K8 MAPK6 MBTD1 MCAM MDM4 MEOX2 MGMT MGST3 MITF MOSPD3 MS4A4A MT1G MYG1 MYLK NAMPT NDUFB3 NEDD4 NIBAN1 NIPA2 NNT NOAZFP NPC1 NPDC1 NR1D2 NR2F1 NRDC NSA2 NSUN2 NSUN4 NT5DC1 NTRK2 NUP210 NUP98 NUS1 NYNRIN OXA1L OXCT1 PABPC1 PAWR PDE4A PDGFRA PDLIM3 PDPN PEX5 PFDN6 PGRMC1 PICALM PIGU PIP4K2B PITHD1 PKIA PLA2G4B PLA2R1 PLAAT4 PLLP PLSCR1 POLR2G PPFIA4 PPM1E PPOX PPP1CB PPP1R12B PPP1R13B PPP2CA PPTC7 PRAME PREX1 PRICKLE2 PRKCB PRXL2A PSMA5 PTPRJ PTPRU PTPRZ1 PTS PYCR1 RAB11FIP1 RAB21 RAB40B RAB5A RABGGTA RAD1 RAP1A RAP1B RAP1GDS1 RAP2A RARA RARB RASAL1 RASAL2 RBBP8 RBM4 RBMX RBPJ RCAN1 RCAN2 REEP6 REPS2 RIT1 RLF RNF149 RNF44 ROS1 RPL10A RPL10L RPL12 RPL15 RPL18 RPL23 RPL29 RPL30 RPL36AL RPL41 RPL6 RPL7A RPP25L RPS10 RPS13 RPS15 RPS15A RPS16 RPS19 RPS20 RPS21 RPS24 RPS25 RPS27 RPS27A RPS4X RPS5 RPS9 RPSA RTN4 RXYLT1 S100A11 SAP30 SCP2 SDHB SELENOI SEMA3A SESTD1 SH2D1A SH3GLB1 SH3RF1 SHMT2 SLBP SLC22A5 SLC25A22 SLC25A6 SLC35A3 SLC39A4 SLC9D1 SLMAP SMARCD3 SMC2 SMO SNRNP40 SNRPD2 SNRPE SNX14 SOAT1 SOD3 SPAG7 SPP1 SPRY1 SPRY2 SQSTM1 SRR SRRM1 SRSF11 ST8SIA1 STAG2 STX12 SUMF2 TAF15 TAL1 TCEA3 TDO2 TFG TGFA THBS2 THBS4 TLE2 TM7SF2 TMEM59 TMEM9 TMOD3 TMSB4X TNFRSF11A TRDMT1 TRDN TRRAP TXNRD1 UBA52 UBE2J2 USH1C UTP11 VANGL2 VILL WDR1 XPC YIF1A YTHDF2 YWHAH ZCCHC3 ZMPSTE24 ZNF282 ZNF302 ZNF516 ZNF655 ZNF74

Column: 1471-2164-8-73-S10.xls-Additional_file_10-Unnamed_5
Caption: A distinct expression signature of about **10**  Additional file 10Top 1000 genes discriminating the myxoid/round-cell liposarcomas from the remaining STS subtypes. The myxoid/round-cell liposarcoma discriminators  Click here for file
Genes (818): AAMP ABCC4 ABI3BP ACACB ACADM ACO1 ACOT7 ACOT9 ACSL4 ACTB ACTR3 ACVR1 ACVR1B ADAM9 ADAMTS9 ADAMTSL1 AGT AIFM2 AKAP1 ALDOA ALG3 ALOX5AP AMFR AMT ANK1 ANKH ANKRD16 ANPEP ANXA1 ANXA6 AOPEP AP1B1 AP2S1 APBB2 APEX1 APEX2 APLNR APLP2 APOBEC3B APOM APRT ARHGAP17 ARHGAP21 ARHGAP4 ARHGEF2 ARHGEF39 ARID4B ARID5B ARL3 ARL4A ARL4C ARL4D ARL5B ARPC1B ARPC3 ASB6 ASGR1 ASS1 ATF3 ATG10 ATOSB ATOX1 ATP1A1 ATP5MC2 ATP5MC3 ATP6AP2 ATP6V0B ATP6V0E1 ATP6V1E1 ATP9A ATRX AURKA AURKB AXIN2 B2M B3GALT6 B3GLCT BAG3 BANF1 BASP1 BCAP31 BCAR3 BCAT1 BCCIP BHLHE40 BIRC5 BMP7 BPHL BRCA1 BTF3 BTG1 BTG2 BTN1A1 BUB1 BUB3 C14orf119 C1GALT1C1 C1R C1S CALHM2 CAMK1 CAMK2D CAP1 CAP2 CAPG CASP6 CCDC6 CCDC8 CCL16 CCN5 CCNA2 CCNB2 CCNL1 CD164 CD44 CD55 CD58 CD68 CD81 CD99 CDC45 CDC6 CDCA2 CDCA4 CDCA8 CDH15 CDK10 CDKN2C CDT1 CEBPA CEMIP2 CENPA CENPF CEP55 CETN1 CETN2 CFAP20 CFH CFHR1 CHAF1B CHD2 CHD9 CIB1 CKAP4 CKB CKLF CKS2 CLEC2D CLIC1 CLIC4 CNN2 CNPY3 CNTNAP1 COG5 COG8 COL14A1 COL15A1 COL1A2 COL4A2 COL4A5 COMMD5 COPE COPG2 COPZ2 COQ2 COTL1 CPZ CREB3 CRTAM CSAD CSNK1E CSRP3 CTBS CTSA CTSB CTSC CXADR CXCL12 CXCR4 CYB561 CYP2S1 CYTH3 DAAM1 DAAM2 DAD1 DAP DCAF8 DCC DCTN4 DCTN6 DDAH2 DDRGK1 DDX21 DDX46 DDX6 DECR2 DEPDC1 DGCR6L DGKD DHTKD1 DIDO1 DLC1 DLGAP4 DNAJA2 DNAJC8 DOLPP1 DPH1 DST DUSP4 DUSP6 DYNC2I2 DYNLT3 DYRK2 DYRK4 E2F1 EBP EBPL ECH1 ECM1 ECM2 EDIL3 EFNA1 EFNA5 EGR1 EHBP1 EIF2S2 EIF3J EIF3L ELF4 ELL2 EMILIN2 EMP3 ENO1 ENO2 ENPP1 ENTREP3 EPB41L4B EPM2AIP1 ERO1A ESPL1 ETFA EYA2 EZH1 EZR FABP5 FADD FAM13C FAM50A FAP FAR2 FARSA FBLN1 FBXO46 FDFT1 FEN1 FEZ2 FGF18 FGF7 FHL2 FKBP10 FKBP1A FKBP2 FKBP5 FKBP9 FLII FLNC FLOT1 FMC1 FN1 FNBP1L FNDC4 FOSB FOXN2 FRMD6 FSCN2 FTSJ1 FURIN FUT1 FZD8 GALK2 GBP2 GCSH GDE1 GDPD5 GKAP1 GLRX GNAI1 GNAI2 GNB4 GNG10 GNG11 GNG2 GNS GON7 GPC1 GPC3 GPNMB GRB2 GSDME GSTO1 GTF3C3 GUK1 GYG1 H2AX H2AZ1 HACL1 HADH HADHA HCCS HEBP2 HEXB HM13 HMG20A HNRNPA0 HNRNPA1 HNRNPDL HNRNPH3 HOXA4 HOXC6 HPS3 HS3ST3B1 HSPA13 HSPA1L HTRA3 HYCC1 HYOU1 IDH1 IDH3A IFI16 IFI27L2 IFI30 IFITM2 IGF1R IL10RB IL17RD IMMP2L IQGAP1 IRAK1 IRF4 ISG15 ITGAV ITM2C ITPKB ITSN1 JMJD6 KAT2B KCNG1 KCNN4 KDELR2 KDM5B KIF11 KIF23 KIF2C KIF4A KIFAP3 KIFC1 KLF9 KLHL2 KMT5B KPNA2 KYNU LACTB2 LAIR1 LAMC1 LAPTM4A LDHA LETMD1 LGALS1 LHFPL2 LHX2 LIFR LMAN2 LMO4 LPL LRPAP1 LRRC8B LRRN1 LSM14A LTBP1 LUC7L3 LUM LZTS1 LZTS2 MAD2L1 MAFB MAGEA11 MAN2A1 MAN2A2 MAN2B2 MAP1A MAP1B MAP2K6 MAP3K14 MAP3K8 MAP4K4 MAPK1IP1L MARCHF6 MASTL MATR3 MBD2 MBOAT7 MBTD1 MCM4 MDK MDM4 ME1 MECOM MEIS2 MESD MGLL MGST1 MGST2 MIDEAS MLLT11 MMAB MME MMP10 MOBP MORC4 MORF4L2 MPC1 MPST MRTFB MT1B MT1E MT1F MT1H MT1X MT2A MTA3 MTHFD2 MTIF3 MTURN MYBL2 MYH10 MYORG NACA NAGA NAV2 NCBP3 NCOA4 NDRG2 NDUFA10 NEDD4 NELL2 NFIA NFIB NFKBIE NHSL3 NID1 NID2 NME4 NNMT NOP10 NOVA1 NPC1 NPL NR2C2 NR2F6 NR4A1 NRN1 NUCB1 NUCB2 NUDT1 NUP62 NUSAP1 NXT2 NYNRIN OGA OSBPL3 OSER1 P3H3 P4HA2 PABPC1 PAFAH1B2 PAFAH1B3 PAM PANX1 PARD6G PBX3 PCNA PCNX1 PDIA3 PDK3 PDLIM5 PELI1 PER2 PFDN1 PFDN6 PFKP PFN1 PGK1 PGM2L1 PHF19 PHLDB1 PIK3C2B PIKFYVE PKD2 PKIA PLAU PLAUR PLEKHH2 PLIN3 PLK1 PLK4 PLP2 PLPBP PLS3 PLTP PMM2 PMP22 POLD4 POLE3 POLI POLR2A POLR2J2 POM121 PON2 POPDC3 POSTN PPARG PPFIBP2 PPIC PPIG PPM1F PPP1R11 PPP2R1B PPP2R2A PPP3CA PRAME PRC1 PRDX1 PRDX2 PRDX4 PRICKLE1 PRICKLE2 PRKCD PRRX1 PRSS23 PRTFDC1 PRXL2A PSAT1 PSD3 PSMA7 PSMB3 PSMB4 PSMC3 PSMC4 PSRC1 PTDSS1 PTGES PTGFR PTH1R PTP4A1 PTPRS PTPRZ1 PTTG1 PUM2 PYGM RAB11FIP2 RAB27A RAB32 RAB40C RAB5IF RABAC1 RACGAP1 RACK1 RAD1 RAD54L RAI14 RALA RAMP2 RANGAP1 RAP1GDS1 RASAL2 RBBP6 RBBP8 RBM25 RBM4 RBMX RDH5 RER1 RERE RGL2 RGS10 RHOA RIN1 RIOX1 RIPK3 RIT1 RND3 RNF44 ROS1 RPA2 RPIA RPL10A RPL15 RPL18 RPL23 RPL24 RPL29 RPL35A RPL39 RPL5 RPL6 RPL7A RPL9 RPN1 RPN2 RPS10 RPS12 RPS13 RPS15 RPS15A RPS16 RPS23 RPS24 RPS25 RPS27A RPS4X RPS5 RPS7 RPS8 RRM2 RUNX1 RUNX2 RUSC1 RUVBL2 RYR3 S100A11 S100A13 S100A4 SACK1D SAMD10 SAMHD1 SAP30 SAT1 SCARA3 SCPEP1 SEC11A SEC13 SEC61G SELENBP1 SELENOS SEMA4B SEMA6D SEPHS2 SERPINB8 SERPINE2 SERPINI1 SESTD1 SFRP1 SFRP4 SGO2 SGPP1 SH3BGRL3 SH3BP5 SH3PXD2A SHANK2 SHB SHLD2 SHMT1 SHOX2 SINHCAF SIPA1L1 SLC10A2 SLC16A1 SLC16A3 SLC1A5 SLC25A6 SLC27A1 SLC27A4 SLC35D2 SLC39A1 SLC39A10 SLC3A2 SLC43A3 SLC5A10 SLC7A2 SLC9A9 SMARCA1 SMARCAD1 SMCO4 SMIM3 SMN2 SMS SNAP29 SNX12 SOAT1 SOCS7 SPCS1 SPINK5 SPTAN1 SPTSSA SQSTM1 SRPRB SRPX SRR SRRM1 SRSF2 SRSF5 SSR3 SSX2IP ST3GAL6 ST7 STK25 STS STX6 SULT4A1 SUN2 SUV39H1 SYN3 SYTL2 TACC3 TAF1 TAF11 TAGLN2 TAOK2 TARBP1 TARS1 TBC1D16 TBPL1 TC2N TCERG1 TCF19 TEAD2 TEAD4 TERF1 TERF2IP TFAM TFAP2C TFG TFRC THAP10 THAP4 THBS2 THBS3 TIA1 TICAM2 TK1 TLL2 TLX2 TM7SF2 TM9SF1 TMED9 TMEM131L TMEM187 TMEM243 TMEM37 TMEM38B TMEM59 TMSB4X TNC TNFRSF11A TNFRSF4 TNFRSF6B TOP2A TOR1B TP53 TP53INP1 TPX2 TRAF3 TRAK2 TRIM44 TSC22D1 TSC22D3 TSN TSPAN14 TSR2 TTC33 TUBA1A TUBA4A TUBG1 TWSG1 TXNDC15 UAP1 UBB UBE2C UBE2E2 UBE2Q1 UBL5 UCK2 UFD1 UPP1 UQCRC2 UTP4 UTRN VANGL2 VAT1 WASHC3 WASL WBP1 WDR1 WDR11 WDR19 WDR31 WEE1 XPO5 XRCC1 YES1 YWHAH ZCCHC3 ZFHX4 ZFP91 ZKSCAN1 ZMPSTE24 ZNF142 ZNF195 ZNF22 ZNF286A ZNF302 ZNF354A ZNF638 ZNF74 ZNF84 ZNF875 ZRANB1 ZWINT
